Source: Rummagene, which extracts columns of genes from supplementary tables. Genes are given as human symbols even where the study used another organism, and not in the table's order.

Genes (306): ACLY, ACOT7, ACSL4, ACTN4, ACTR3, ADAM10, ADH1A, AGRN, AHCY, AHNAK, AKR1A1, ALDOA, ANXA11, ANXA2, ANXA3, ANXA5, ANXA6, ANXA7, AP2B1, APOB, APRT, ARF1, ARF4, ARF6, ARL8B, ARRDC1, ASS1, ATP1A1, ATP1B1, ATP1B3, ATP2B1, AXL, B2M, BAIAP2, BROX, BSG, CAB39, CAPN2, CAPN5, CAV1, CCN1, CCT2, CCT3, CCT4, CCT5, CCT7, CD151, CD2AP, CD63, CD9, CDC42, CDCP1, CDK1, CHMP2A, CLTB, CLTC, CNP, COL18A1, COL5A1, COL6A1, CORO1A, CPNE1, CPNE3, CPNE8, CSNK2A3, CTNNB1, CTSD, DAGLB, DARS1, DDX39A, DDX3X, DERA, DHX15, DIP2B, DNAJA2, DNAJB1, DNM2, DPYSL2, DSG2, DSP, DYNC1H1, EDIL3, EEF1G, EEF2, EHD2, EIF4A1, EIF4A3, EIF5A, EIF6, ENO1, ENPP1, EPHA2, EPRS1, F10, F3, FASN, FLNA, FLNB, FLOT1, FLOT2, FN1, FTH1, FTL, G6PD, GAPDH, GCN1, GDI2, GFPT1, GNA13, GNAI2, GNAS, GNB2, GPI, GPRC5A, GRB2, GSTA5, H1-2, H2BC21, H3C15, H4C1, HLA-A, HLA-B, HNRNPK, HNRNPM, HSP90AB1, HSP90B1, HSPA13, HSPA1A, HSPA5, HSPA8, HSPB1, HSPG2, HSPH1, IARS1, IDH1, IGSF8, ILK, IMPDH2, IQGAP1, IST1, ITGA2, ITGA5, ITGA6, ITGAV, ITGB3, ITGB4, JAK1, JUP, LARS1, LDHA, LDHB, LGALS1, LRP10, LSR, MFGE8, MFSD1, MPZL1, MST1, MTHFD1, MVP, MYADM, MYO1C, MYOF, NAMPT, NCKAP1, NIBAN2, NME2, NPC1, NRAS, NRP1, NT5E, OGN, OSMR, OXSR1, P4HB, PABPC1, PARP4, PDCD6, PDCD6IP, PFKP, PI4K2A, PKM, PLAU, PLEC, PLXNB2, PPIA, PPP2R1A, PRDX1, PRKDC, PSMC1, PSMC2, PSMC3, PSMC4, PSMC5, PSMC6, PSMD1, PSMD11, PSMD2, PSMD8, PTPRA, PTPRF, PTPRG, PTPRK, RAB10, RAB11B, RAB14, RAB1B, RAB22A, RAB2A, RAB5B, RAB5C, RAB7A, RAB8A, RAC1, RAC2, RACK1, RAN, RAP1B, RFTN1, RHEB, RPL14, RPL15, RPL17, RPL24, RPL4, RPL5, RPL6, RPL7, RPL7A, RPS13, RPS16, RPS2, RPS3A, RPS4X, RPS8, RPS9, RPSA, RRAS, RRAS2, RSU1, RUVBL1, RUVBL2, SBSN, SCAMP3, SDCBP, SERPINE1, SFN, SLC12A2, SLC16A3, SLC1A5, SLC29A1, SLC2A1, SLC38A1, SLC43A3, SLC44A2, SLC7A1, SNRPA, SNRPD3, SNX17, SNX3, SQSTM1, SRC, STAM, STIP1, STX6, TAGLN2, TAX1BP1, TENM3, TFG, TFRC, TGFBI, TGFBR2, TLN1, TOP1, TPI1, TPP2, TPT1, TRIM25, TSG101, TSPAN14, TTYH3, TUBA1C, TUBA4A, TUBB, TUBB4B, TXN, TXNIP, UBA6, UBB, UGCG, UGDH, UGP2, VAMP7, VCL, VCP, VIM, VPS28, VPS37B, VPS4B, XRCC5, XRCC6, YES1, YWHAE, YWHAG, YWHAZ, ZDHHC5
Column: oncotarget-07-83669-s002.docx-0-Gene_Name
Caption: control exosomes. We identified 307 and 498 proteins in MDA-MB-231 and BxPC-3 conditions respectively (**Supplementary Table S1**)

Genes (495): ABCC1, ABCE1, ACLY, ACOT7, ACTG1, ACTN1, ACTN4, ACTR2, ACTR3, ADAM10, ADAM9, ADGRG1, ADH5, ADK, AGRN, AHCY, AHCYL1, AHNAK, AKR1A1, AKR1C1, ALCAM, ALDH1A3, ALDH3A1, ALDOA, ANO1, ANXA1, ANXA11, ANXA2, ANXA3, ANXA4, ANXA5, ANXA7, AP2A1, AP2B1, AP2M1, ARF1, ARF4, ARF6, ARL8B, ARPC2, ARPC3, ARRDC1, ASL, ASNS, ASS1, ATIC, ATP1A1, ATP1B1, ATP1B3, ATP5F1B, B2M, BAIAP2, BROX, BSG, CAB39, CAPN5, CAPZA1, CASK, CAV1, CCT2, CCT3, CCT4, CCT5, CCT6A, CCT7, CCT8, CD109, CD151, CD2AP, CD44, CD47, CD55, CD63, CD82, CD9, CDC42, CDCP1, CDH1, CDH3, CDK1, CEP55, CFL1, CHMP1A, CHMP2A, CHMP4A, CHMP4B, CHP1, CLDN1, CLDN4, CLIC1, CLIC4, CLTA, CLTC, CNP, CNTN1, COL12A1, COL17A1, COL6A1, COPB1, CPNE1, CPNE8, CPVL, CS, CSE1L, CSNK1G1, CSNK1G3, CSNK2A3, CTNNA1, CTNNB1, CTNND1, CTSD, CTSH, CYFIP1, CYSTM1, DAGLB, DARS1, DDR1, DDX39A, DDX3X, DHX15, DHX9, DIP2B, DNAJA1, DNAJC5, DSG2, DSG3, DSP, DYNC1H1, EEF1G, EEF2, EGFR, EHD1, EHD2, EHD4, EIF3A, EIF4A1, EIF4A3, EIF5A, EIF6, EML2, ENO1, EPB41L1, EPCAM, EPHA2, EPHB4, EPRS1, F11R, FAM3C, FAP, FASN, FAT1, FERMT1, FERMT3, FGFBP1, FLNA, FLNB, FLOT1, FLOT2, FN1, FRMD6, FSCN1, FTH1, FTL, G6PD, GANAB, GAPDH, GDI2, GJB2, GMPS, GNAI2, GNAS, GNB2, GOLGA7, GPC1, GPI, GPRC5A, GPRC5C, GPX4, GRB2, GSTA5, GSTP1, H2BC21, H3C15, H4C1, HEXB, HLA-A, HNRNPA1, HNRNPA2B1, HNRNPD, HNRNPK, HS3ST1, HSP90AB1, HSPA1A, HSPA5, HSPA8, HSPA9, HSPB1, HSPG2, HSPH1, HTRA1, IARS1, IDH1, IGF2R, IGSF3, IGSF8, IL1RAP, ILK, IQGAP1, IST1, ITCH, ITGA2, ITGA3, ITGA5, ITGA6, ITGAV, ITGB1, ITGB3, ITGB4, ITGB6, JAG1, JAK1, JUP, KCNN4, KIF23, KIRREL1, KPNA2, KPNB1, LAMB1, LAMB3, LAMC1, LAMC2, LAMP1, LANCL1, LCP1, LDHA, LDHB, LGALS1, LGALS3, LGALS3BP, LMNA, LRP1, LRP10, LRRC8A, LSR, MAP2K1, MAP4K4, MARK2, MDH2, MET, MFGE8, MINK1, MITD1, MMP14, MPZL1, MPZL2, MSN, MTHFD1, MUC4, MVB12A, MVP, MYO1B, MYO1C, MYO1D, MYOF, NAMPT, NCKAP1, NCSTN, NDFIP1, NDFIP2, NDRG1, NDRG3, NECTIN1, NECTIN2, NHERF1, NHSL3, NIBAN2, NPC1, NPM1, NQO1, NRAS, NT5E, OCLN, OLA1, OSMR, P4HB, PA2G4, PABPC1, PACSIN2, PACSIN3, PARP4, PCBP1, PCBP2, PCDHGC3, PCNA, PCSK9, PDCD6, PDCD6IP, PDIA3, PFKP, PFN1, PGAM1, PGD, PGK1, PHGDH, PI4K2A, PKM, PKP3, PKP4, PLAT, PLAU, PLEC, PLOD1, PLS3, PLSCR1, PLSCR3, PLXNA1, PLXNB2, PPIA, PPP1CA, PPP2R1A, PRDX1, PRDX5, PRDX6, PRKAR1A, PRMT1, PROM2, PRSS23, PSMB6, PSMC1, PSMC4, PSMD11, PSMD12, PSMD13, PSMD2, PSMD8, PTGFRN, PTK7, PTPRA, PTPRE, PTPRF, PYGB, PYGL, RAB10, RAB11B, RAB14, RAB1A, RAB1B, RAB21, RAB2A, RAB35, RAB5B, RAB5C, RAB7A, RAB8A, RAC1, RACGAP1, RACK1, RALB, RAN, RAP1B, RAP2B, RAP2C, RDX, RHOA, RP2, RPL10, RPL10A, RPL14, RPL17, RPL3, RPL4, RPL6, RPL7, RPLP0, RPS12, RPS13, RPS16, RPS2, RPS20, RPS3, RPS3A, RPS4X, RPS9, RPSA, RRAS, RSU1, RUVBL1, RUVBL2, S100A10, SCAMP3, SDCBP, SDCBP2, SERINC5, SERPINB2, SFN, SLC12A2, SLC12A6, SLC16A1, SLC16A3, SLC1A5, SLC20A2, SLC29A1, SLC2A1, SLC37A2, SLC38A1, SLC38A2, SLC38A5, SLC3A2, SLC44A1, SLC44A2, SLC7A1, SLC7A11, SLC7A5, SLC9A1, SNRNP200, SNRPD3, SNX12, SNX17, SNX3, SPINT1, SPTLC1, SQSTM1, SRC, SRI, SRPX2, ST14, STIP1, STOM, STX6, STXBP3, SYNGR2, TACSTD2, TAGLN2, TARS1, TAX1BP1, TCP1, TFG, TFRC, TGFBI, TGM2, THBD, TJP1, TKT, TLN1, TMC6, TMEM59, TNFAIP3, TNFRSF21, TNIP1, TOLLIP, TPI1, TPP2, TPT1, TSG101, TSPAN14, TSPAN15, TSPAN6, TTLL12, TTYH3, TUBA1C, TUBA4A, TUBB, TUBB4B, TXN, TXNIP, UBA1, UBB, UBE2N, UEVLD, UGDH, UGP2, VAMP7, VASP, VCL, VCP, VPS26A, VPS28, VPS35, VPS37B, VPS37C, VPS4A, VPS4B, VTI1B, WASF2, WDR1, WNT10A, XRCC5, XRCC6, YES1, YWHAB, YWHAE, YWHAG, YWHAZ, ZDHHC20, ZDHHC5
Column: oncotarget-07-83669-s002.docx-1-Gene_Name
Caption: control exosomes. We identified 307 and 498 proteins in MDA-MB-231 and BxPC-3 conditions respectively (**Supplementary Table S1**)

Paper: PMC5347796
